Paper: PMC5340645
Gene lists read by software from the paper's tables and supplementary files (Rummagene). Names were converted to human gene symbols, whatever the organism studied; row order is not kept.

Column: v1.xml-Table_3-nearest_gene
Genes (6): ADAM20, GRIK1, NRP1, PTPRD, RAB3GAP2, SEMA3E
